Gene lists read by software from the paper's tables and supplementary files (Rummagene). Names were converted to human gene symbols, whatever the organism studied; row order is not kept.

Genes (5): F2, MCAT, TBXT, TF, UBN1
Column: peerj-09-11447-s010.xlsx-contig3_unlikelyViral-Unnamed_35
Caption: a small fraction of the host genome, where metabolic genes are much more common (**Table S2**)  AMG annotation table  Click here for additional data file

Paper: PMC8210812
